Paper: PMC6417877
Gene lists read by software from the paper's tables and supplementary files (Rummagene). Names were converted to human gene symbols, whatever the organism studied; row order is not kept.

Column: v1.xml-Table_2-Antibody_target_protein
Genes (10): UBE2M IL1B CBS TEAD4 IAPP PPARG PFDN2 RGS17 MRPS7 OSBPL11
